Gene lists read by software from the paper's tables and supplementary files (Rummagene). Names were converted to human gene symbols, whatever the organism studied; row order is not kept.

Genes (5): SMG1, UPF1, UPF2, ELF1, GAPDH
Column: JCMM-24-6120-s001.doc-0-Gene
Caption: was adjusted to a ratio of 260/280 nm for measuring RNA concentration. Primers for ZNRD1‐A**S1**  Table S1  Click here for additional data file

Paper: PMC7294115
